Paper: PMC9034607 (part 2 of 5)
Gene lists read by software from the paper's tables and supplementary files (Rummagene). Names were converted to human gene symbols, whatever the organism studied; row order is not kept.

Column: 12864_2022_8544_MOESM8_ESM.csv--Gene_ID
Caption: with Pogona ZWf female development at 28 °C [8], was also upregulated (Supplemental Table S**7**)  Additional file 8: Table S7. Genes differentially expressed between ovotestes at 28 °C and ovotestes at 36 °C from the early developmental switch regime sampled at stage 9. A log-fold change cut-off of − 1 to 1 and P-value cut-off of 0.01 was applied. The “direction” column indicates genes that were upregulated in the 36 °C ovotestes compared with 28 °C ovotestes (negative log-fold changes), and those that were upregulated in the 28 °C ovotestes compared with 36 °C ovotestes (positive log-fold changes)
Genes (1982): AAGAB AATF ABCA1 ABCA4 ABCC3 ABCF1 ABHD15 ABHD4 ABI1 ABL2 ABLIM1 ABRAXAS1 ACBD3 ACE ACE2 ACER2 ACHE ACOT9 ACP2 ACSBG1 ACTC1 ACTR1A ACTR2 ADAM10 ADAM11 ADAMTS10 ADAMTS12 ADAMTS9 ADCY1 ADCY4 ADPRS ADSS2 AEBP1 AEBP2 AGMAT AGPAT1 AGPS AHI1 AIF1 AIMP1 AKAP1 AKAP12 AKAP13 AKAP17A AKAP7 AKAP8L AKAP9 AKNA AKT1 AKT1S1 AKTIP ALDH1A2 ALDH2 ALDH4A1 ALKBH1 ALS2 ANGPT4 ANKRD11 ANKRD12 ANKRD13A ANKRD13B ANKRD17 ANKRD65 ANKRD7 ANKRD9 ANKS1A ANP32A ANP32B ANP32E AP1M1 AP3B1 AP3D1 AP3M1 AP4S1 AP5M1 APCDD1L APEX1 APEX2 APH1A APLP2 APMAP APOB APOC3 APOE APPL1 AQP8 ARB2A AREG ARF1 ARF3 ARF4 ARF6 ARFIP2 ARGLU1 ARHGAP5 ARHGEF12 ARHGEF26 ARHGEF7 ARID2 ARID3B ARID4A ARID4B ARID5B ARK2C ARL13B ARL6IP4 ARPC1B ARRDC3 ARSJ ARV1 ASCL1 ASH2L ASRGL1 ATAD2B ATAD5 ATE1 ATF4 ATF6B ATF7 ATF7IP ATL1 ATP10A ATP11A ATP13A4 ATP1A3 ATP2B1 ATP2B4 ATP5ME ATP6V0A2 ATP6V0D1 ATP6V1A ATP8B2 ATPAF1 ATRX ATXN1 ATXN2 AURKAIP1 B4GALNT1 B4GAT1 BAP1 BAZ1A BAZ2A BAZ2B BBOF1 BBS7 BBX BCAP31 BCLAF1 BDP1 BICD2 BICDL1 BIRC6 BLMH BMPR2 BMS1 BOD1L1 BORCS5 BPTF BRAF BRAP BRAT1 BRCC3 BRD3 BRD4 BRD7 BRD8 BRD9 BRF1 BRF2 BRIX1 BRWD1 BSND BTBD2 BTG1 BTG2 BUB1B BYSL C1QA C1QB C1QC C1QTNF3 C1QTNF7 C2 C8G CACFD1 CACNA1D CACNG3 CACTIN CACYBP CALCOCO2 CALCRL CALD1 CALR CALR3 CAMK2B CAMK2N1 CAMSAP2 CAMTA1 CANT1 CANX CAPRIN1 CAPZA1 CARS1 CASC3 CASP2 CASP6 CASP8AP2 CASQ1 CAST CASTOR2 CAVIN1 CBLN4 CBX1 CBX3 CBX5 CBX6 CBY1 CC2D2A CCAR1 CCDC112 CCDC137 CCDC141 CCDC146 CCDC149 CCDC15 CCDC178 CCDC18 CCDC181 CCDC185 CCDC191 CCDC3 CCDC34 CCDC40 CCDC43 CCDC50 CCDC59 CCDC6 CCDC66 CCDC7 CCDC71 CCDC80 CCDC85C CCDC88A CCDC88C CCDC91 CCDC97 CCN2 CCNB1 CCND1 CCNG2 CCNI CCNJL CCNK CCNT1 CCR7 CD101 CD180 CD248 CD2AP CD2BP2 CD37 CD74 CD8A CD96 CDC27 CDC34 CDC37 CDC40 CDC5L CDC73 CDH15 CDH24 CDK2AP1 CDK4 CDK6 CDKAL1 CDKN2C CDON CDS2 CDYL CEBPG CEBPZ CELF5 CELSR1 CENPE CENPS CEP162 CEP250 CEP290 CEP295 CEP350 CEP57L1 CEP85L CEP89 CETN2 CETN3 CFAP206 CFAP210 CFAP36 CFAP44 CFAP54 CFDP1 CGGBP1 CGREF1 CHAF1A CHAMP1 CHCHD7 CHD1 CHD2 CHD3 CHD4 CHD6 CHD7 CHD9 CHERP CHKB CHMP1A CHN1 CHRM3 CHRNB1 CHRND CHRNG CHST2 CIBAR1 CIBAR2 CILP CIRSR CLASP1 CLASRP CLDN11 CLDN16 CLDND1 CLEC11A CLINT1 CLIP2 CLIP3 CLK2 CLMN CLN5 CLPTM1 CLRN1 CLSTN2 CLTRN CLUL1 CLVS2 CMIP CMKLR2 CMTM6 CNDP1 CNN2 CNN3 CNOT7 CNPY3 CNTLN COIL COL13A1 COL15A1 COL18A1 COL19A1 COL28A1 COL4A1 COL4A2 COL5A2 COL6A1 COL6A2 COL6A3 COL7A1 COLEC10 COLEC11 COLGALT2 COPA COPG2 COPS7B CPAP CPD CPEB3 CPLX1 CPLX2 CPPED1 CPSF4 CRACD CRAMP1 CRCP CREB3L2 CREBZF CRTAM CRYBG1 CRYBG2 CRYL1 CS CSF1R CSGALNACT2 CSK CSNK1E CSNK2A2 CSPP1 CSRNP1 CSRNP3 CTBP2 CTCF CTDP1 CTDSP2 CTDSPL2 CTIF CTNNBIP1 CTNND1 CTR9 CTSH CTSK CTTN CTTNBP2 CUBN CUL3 CUL5 CUTA CWC22 CWC25 CWC27 CWF19L2 CXXC5 CYRIB CYTIP DAAM1 DAAM2 DAXX DBH DBN1 DCAF1 DCAF10 DCAF6 DCBLD1 DCDC2 DCDC2B DCHS1 DCLK3 DCP2 DCTN2 DDRGK1 DDX10 DDX11 DDX18 DDX24 DDX46 DDX51 DDX52 DDX55 DEF8 DEK DENND2B DENR DGCR2 DGCR8 DGKH DHODH DHRS7 DHRS7C DHTKD1 DHX36 DHX58 DIAPH2 DIAPH3 DICER1 DIDO1 DIP2C DIS3 DISC1 DKC1 DLGAP4 DLX1 DLX5 DMD DMRT3 DNAAF11 DNAAF4 DNAJA2 DNAJB14 DNAJC1 DNAJC11 DNAJC12 DNAJC2 DNAJC7 DNAJC8 DNAJC9 DNASE2 DNMT3A DOCK8 DOT1L DPP9 DPY19L4 DRC11 DRC2 DRD2 DSP DTWD1 DTX4 DUS2 DUSP1 DUSP16 DUSP23 DUT DYNC1I2 DYNC2H1 DYNC2I1 DYRK1A DZIP1 DZIP1L E2F1 EBAG9 EBF1 ECHDC2 ECM2 EDN2 EDN3 EEA1 EEF1AKMT3 EEFSEC EFEMP1 EFNA2 EFNA3 EFNB2 EHD2 EI24 EIF1AD EIF2A EIF2AK4 EIF2S2 EIF3A EIF3J EIF4A3 EIF4G2 EIF5B EIF6 ELAC1 ELF1 ELMOD1 ELP4 EMC1 EMC2 EMILIN1 EML1 EMSY EMX2 ENAH ENO4 EPB41 EPB41L2 EPDR1 EPHA2 EPHA3 EPN3 EPRS1 EPS8L2 EPS8L3 ERBB2 ERBB4 ERC1 ERC2 ERCC4 ERCC6 ERGIC1 ERGIC3 ERICH1 ERICH3 ERMN ESCO1 ESF1 ESYT1 ETS1 ETV2 EVI5L EXOC7 EXOSC10 EXTL2 EYA2 EZH2 EZR F2R FADS1 FADS6 FAF1 FAF2 FAHD1 FAM107A FAM120C FAM131A FAM133B FAM161B FAM177A1 FAM181B FAM184A FAM193A FAM219B FAM32A FAM89B FANCL FASTKD1 FBXL20 FBXL3 FBXO31 FBXW11 FBXW7 FCER1G FCF1 FER FETUB FEZ2 FGD6 FGF9 FHL3 FHOD3 FILIP1 FIP1L1 FKBP2 FKBP4 FKBP9 FLRT2 FMNL1 FMOD FNDC1 FNTA FOSL2 FOXG1 FOXJ2 FOXK2 FOXO3 FREM1 FRG1 FRS2 FSCN1 FSCN3 FSD1L FSTL1 FTCD FUS FYTTD1 FZD1 FZD10 FZD6 FZR1 GABPA GABRG3 GAD1 GALNT10 GALNT16 GALNT18 GALNT5 GALNTL6 GANAB GAS1 GATD1 GCA GCC2 GCK GDI1 GEMIN6 GEMIN8 GFOD1 GGNBP2 GGT1 GGT5 GHR GHRH GIGYF1 GIGYF2 GIT1 GKAP1 GLB1L GLCCI1 GLIS2 GLUD1 GLUL GNA11 GNAS GNG12 GNL2 GNL3 GNPTG GOLGA4 GOLIM4 GOLPH3 GORASP1 GORASP2 GOT1 GOT2 GPATCH8 GPC3 GPR107 GPR153 GPR158 GPR84 GRAMD1A GREB1L GRIN1 GRIN2B GRIPAP1 GRK5 GSDMA GSG1 GSK3A GSK3B GSKIP GSN GTF2A1 GTF2H3 GTPBP6 GUCY1A1 GUSB GYPC GZF1 HACL2 HAUS6 HCFC2 HDAC2 HDAC4 HDAC5 HELLS HERPUD1 HERPUD2 HEY2 HGSNAT HIC1 HIF1AN HIF3A HIPK2 HIRIP3 HIVEP3 HLF HM13 HMGB1 HMGB2 HMGN1 HMGXB4 HMMR HNRNPH3 HNRNPLL HNRNPM HNRNPR HNRNPU HNRNPUL1 HNRNPUL2 HOMER1 HOXA10 HOXC4 HPCA HPD HPS4 HPSE2 HS1BP3 HS6ST1 HSD17B2 HSP90AA1 HSP90B1 HSPA12B HSPA13 HSPH1 HUWE1 IARS2 ICOSLG IDH3A IER2 IFFO1 IFT27 IFT54 IFT74 IGDCC4 IGF1R IGF2 IGF2BP1 IGLON5 IGSF6 IKBKE IKZF2 IL17B IL22RA1 IL7R INCENP INF2 INHBA INO80 INO80D INSM2 IPO5 IRAK4 IRF2BP1 IRF2BPL IRF3 ISCA2 IST1 ISY1 ITGA5 ITGA8 ITM2B ITPR2 ITPRIPL2 ITSN1 ITSN2 IWS1 JAK1 JMJD1C JPT2 KANSL1L KAT5 KAT6A KBTBD8 KCNK13 KCNK4 KCNK5 KCNT1 KCTD1 KCTD2 KCTD3 KCTD8 KDELR1 KDM1A KDM3B KDM5C KDM6B KDR KHDRBS1 KHK KHNYN KIAA1191 KIAA1217 KIAA1328 KIAA2012 KIF16B KIF20B KIF21A KIF24 KIF27 KIF3A KIF3B KIF5C KIN KL KLF3 KLF8 KLHDC2 KLHDC4 KLHL12 KLHL2 KLHL20 KLHL27 KLHL29 KLHL32 KMT2C KMT5A KNOP1 KNSTRN KTN1 KXD1 LAMA4 LAPTM4A LAPTM4B LARP1 LARP4 LARP6 LARP7 LAYN LBX2 LCA5 LCAT LCMT2 LCTL LDAF1 LEKR1 LEPROTL1 LETM1 LETMD1 LGALS1 LGALSL LGSN LHFPL6 LIFR LIN52 LLGL1 LLPH LMBR1 LMBRD2 LMNB1 LMNTD2 LMO7 LONRF3 LOXL3 LPAR2 LPXN LRCH4 LRP11 LRP12 LRP2 LRRC14B LRRC19 LRRC26 LRRC4B LRRC8A LRRC8C LRRFIP1 LRRIQ1 LRRTM1 LRWD1 LSAMP LTA4H LTV1 LUC7L3 LYAR LYSMD4 LZTS3 M6PR MAD2L1BP MAD2L2 MAFB MAFF MAFG MAG MAGT1 MAP1A MAP1B MAP1LC3B MAP2K3 MAP3K21 MAP4K1 MAP4K4 MAP7 MAP7D2 MAP7D3 MAPK1IP1L MAPK4 MAPK7 MAST2 MAT2A MAU2 MBD6 MBOAT2 MBOAT7 MCFD2 MCM3 MCM3AP MDFIC MDGA1 MDN1 MED10 MED19 MED27 MED9 MEDAG MEF2A MEF2C MEIS3 MEN1 MESD MET METAP2 METTL26 MEX3A MEX3C MFSD2A MGA MGAT2 MGAT5 MGRN1 MIA3 MICAL2 MICU3 MIER2 MIF MIMS1 MKI67 MKNK1 MLEC MLH1 MLPH MLST8 MMP16 MMP2 MNS1 MOCS2 MPC1 MPHOSPH8 MRPL10 MRPL22 MRPL3 MRPS5 MRPS6 MSH2 MSH6 MSI2 MSN MSTN MTA2 MTCL2 MTDH MTPN MTSS1 MTUS1 MTUS2 MUS81 MYADM MYADML2 MYBBP1A MYBPC1 MYBPH MYC MYCBP MYCT1 MYEF2 MYH10 MYH15 MYO18A MYO18B MYO5B MYO6 MYOM1 MYSM1 N4BP3 NAA15 NAIF1 NANS NAPB NAPEPLD NARS1 NASP NAV2 NAXD NAXE NBEA NBN NCKAP5 NCLN NCOA1 NCOA3 NCOA7 NCOR2 NDRG3 NDUFAF2 NDUFB1 NEBL NEK1 NEK7 NEK8 NEUROG1 NFE2L1 NFE2L2 NFIC NFKBIB NFS1 NHERF4 NHLRC3 NID1 NID2 NIPA1 NIPBL NIPSNAP1 NIPSNAP2 NKAIN4 NLGN3 NLGN4X NMRK2 NMT1 NOC2L NOCT NOL10 NOL7 NOL8 NOLC1 NOM1 NOP14 NOP56 NOP58 NOVA1 NPB NPC2 NPHP1 NPHP3 NPLOC4 NPSR1 NQO1 NR2F2 NR3C1 NRDE2 NRP1 NRTN NSFL1C NSUN4 NSUN5 NT5C3A NTHL1 NTRK3 NUCB2 NUCKS1 NUCLEOLIN NUDC NUDCD3 NUDT21 NUDT4 NUFIP1 NXPH4 NYAP2 OCLN ODAD4 ODF2L OFD1 OGN OLFM1 OLFML1 OPHN1 OPTN ORC2 ORMDL1 ORMDL2 OSBPL7 OSTC OTOL1 OTUD6B OTUD7A OTUD7B OTULIN OTX2 P2RX2 P2RY11 P2RY2 P2RY8 P3H1 P3H4 P4HA1 PALD1 PAMR1 PANK3 PAQR8 PARD3 PARD3B PARM1 PARP1 PARP6 PARVB PAX8 PAXBP1 PBX1 PCDH10 PCDH19 PCGF3 PCGF6 PCIF1 PCLO PCM1 PCNX1 PCOLCE PCSK5 PCYT1B PDAP1 PDCD7 PDE7A PDGFA PDGFD PDGFRA PDIA4 PDS5B PDXP PDZD2 PDZK1 PDZRN3 PELP1 PER2 PEX13 PEX19 PFKFB3 PGBD5 PGM1 PGRMC1 PHAX PHC2 PHF14 PHF20 PHF20L1 PHF3 PHIP PHKG2 PHLDA1 PHRF1 PI15 PI4K2A PIAS3 PID1 PIEZO2 PIGA PIK3R2 PIK3R3 PINK1 PINX1 PIP4K2A PIP5K1A PKD2L2 PKP3 PKP4 PLAG1 PLCB1 PLCL1 PLD1 PLEK2 PLEKHA1 PLEKHB2 PLEKHG4B PLEKHH2 PLIN2 PLK4 PLPP3 PLPP5 PLPPR3 PLSCR3 PLXNB1 PLXNB2 PMEPA1 PMS1 PNISR PNKD PNN PNP PNPLA2 PNPO PNRC1 PNRC2 PODXL PODXL2 POFUT4 POLDIP3 POLR1B POLR1D POLR1F POLR1G POLR2A POLR2K POLR3G POSTN POU2F1 POU3F2 PP2D1 PPFIBP1 PPIG PPIL4 PPP1R12A PPP1R12B PPP1R13L PPP1R21 PPP1R37 PPP2CA PPP2CB PPP2R2A PPP2R3B PPP2R5E PPP4C PRDX1 PRDX6 PRELID3A PREX2 PRICKLE1 PRKAR2A PRKAR2B PRLR PRMT1 PROK2 PROKR1 PROSER1 PRP4K PRPF18 PRPF19 PRPF31 PRPF38B PRPF40A PRPF8 PRRC1 PRRC2B PRRC2C PRSS12 PRTG PSAP PSIP1 PSMA2 PSMA4 PSMB4 PSMC1 PSMD1 PSMD13 PSMD7 PSME1 PSMG3 PTBP1 PTCH2 PTCHD4 PTCRA PTGIS PTK6 PTMA PTMS PTN PTPN12 PTPN18 PTPN21 PTPRG PTPRN2 PTPRT PTX4 PUM3 PURG PXN PYCARD PYGL PYGO2 PYURF QSOX1 R3HCC1 R3HDM2 R3HDML RAB11A RAB11FIP1 RAB11FIP2 RAB18 RAB25 RAB3D RAB3GAP1 RAB7A RAB9B RAC2 RAD18 RAD50 RAE1 RAG2 RALA RALBP1 RALGAPA2 RALGDS RALYL RANGAP1 RAP1GAP RAP2B RARRES1 RASSF3 RASSF5 RASSF8 RB1CC1 RBBP6 RBFA RBM20 RBM24 RBM25 RBM27 RBM34 RBM47 RBM6 RBM7 RBMS1 RBMS3 RBMX RBMX2 RBPMS RCN2 RCOR1 RCOR2 RCSD1 RDH5 RDX RECK REEP1 REM1 RERE RERG REST REV1 REXO4 RFC1 RFX1 RGMA RGS12 RGS2 RGS6 RHBDF2 RHOB RIBC2 RIC3 RILPL1 RIMS1 RIOK1 RIOK3 RIPK2 RITA1 RLF RND2 RNF114 RNF126 RNF150 RNF182 RNF2 RNF20 RNF4 RNF8 RNH1 RNPC3 RNPEP RNPS1 ROCK1 ROCK2 ROR1 RORA RPAP3 RPF1 RPF2 RPGR RPL7L1 RPLP1 RPRD1B RPS6KA3 RPS6KA4 RPS6KA5 RPS6KA6 RPUSD1 RRBP1 RREB1 RRM2B RRP15 RRP1B RSBN1 RSBN1L RSF1 RSL1D1 RSPO2 RSPRY1 RSRC1 RSU1 RTF1 RTF2 RTKN RTN2 RTN4IP1 RUVBL1 RWDD1 RWDD4 RYBP RYR2 S100A13 S1PR3 SAMD4A SAMD4B SAMHD1 SAP130 SAP30BP SAPCD1 SARAF SART3 SASH3 SAT1 SBNO1 SCAF11 SCAF4 SCAMP5 SCD SCLT1 SCN2B SCOC SCPEP1 SCRIB SDC2 SDCBP SDF4 SEBOX SEC11C SEC22B SEC23IP SEC31A SEC62 SEC63 SECISBP2 SELENOS SEMA3F SEMA4A SEMA4G SENP3 SERINC3 SERP1 SERPINE1 SERPING1 SERPINH1 SESTD1 SETBP1 SETD1B SETD5 SETDB2 SF3A2 SF3B3 SF3B6 SFMBT2 SFXN3 SGO1 SGPL1 SGPP1 SH3BGRL SH3BGRL3 SH3GLB1 SH3PXD2A SH3RF3 SHANK2 SHC1 SHISA6 SHISA8 SHOC2 SHROOM4 SHTN1 SIAH1 SIDT2 SIGLEC1 SIGMAR1 SIL1 SIPA1 SKAP1 SKI SKIC2 SKIC3 SKIC8 SLA2 SLAIN1 SLBP SLC12A3 SLC15A2 SLC15A4 SLC16A1 SLC16A10 SLC16A12 SLC16A4 SLC1A5 SLC22A23 SLC23A1 SLC25A22 SLC25A47 SLC25A48 SLC26A1 SLC26A4 SLC27A1 SLC27A3 SLC2A1 SLC2A10 SLC2A13 SLC30A5 SLC30A7 SLC34A1 SLC35B1 SLC35F2 SLC35F4 SLC35F6 SLC35G1 SLC35H1 SLC37A2 SLC37A3 SLC38A1 SLC39A1 SLC39A3 SLC39A7 SLC44A2 SLC4A1AP SLC4A4 SLC52A2 SLC5A12 SLC66A1 SLC7A13 SLC7A5 SLC7A6 SLC7A8 SLC9A3 SLCO1A2 SLCO3A1 SLIRP SLU7 SLX9 SMAD4 SMAP1 SMARCA2 SMARCA4 SMARCA5 SMARCAL1 SMARCC1 SMC2 SMC3 SMC4 SMC5 SMC6 SMG7 SMIM11 SMIM24 SMIM3 SMIM7 SMN1 SMPDL3A SMU1 SNAI1 SNAI2 SND1 SNF8 SNIP1 SNRNP200 SNRNP48 SNRPF SNTB1 SNX27 SNX29 SNX6 SON SOS2 SOX10 SOX11 SPA17 SPAG17 SPATA13 SPATA17 SPATA2 SPG11 SPIDR SPINT2 SPMIP10 SPOCK1 SPOCK2 SPOCK3 SPON1 SPOUT1 SPPL2B SPRED1 SPRY1 SPTSSA SPTY2D1 SREBF1 SREK1 SREK1IP1 SRFBP1 SRL SRP14 SRP19 SRP54 SRP72 SRPK2 SRPX2 SRRM1 SRRM2 SRSF1 SRSF11 SRSF3 SRSF4 SSB SSR3 SSRP1 SSTR2 SSTR5 SSX2IP ST13 ST3GAL2 ST6GALNAC3 ST8SIA5 STAB1 STAC STAG2 STARD13 STK17A STK24 STK33 STK38 STRADB STRBP STRN3 STX11 STX12 STX5 STX6 STYX SUGT1 SUMF1 SURF6 SV2C SWT1 SYF2 SYNE2 SYNGR1 SYP SYT10 SYT15 SYTL1 TAB3 TACC3 TADA2B TAF11 TAF3 TAFA1 TAGLN TALDO1 TAP1 TAPBP TARS1 TARS2 TATDN1 TBC1D10C TBC1D12 TBC1D17 TBC1D25 TBCA TBKBP1 TCAP TCERG1 TCF25 TCF7L1 TCOF1 TDO2 TDP2 TDRD3 TECTB TEK TENM2 TEP1 TES TET1 TEX261 TFAM TFAP2E TFDP2 TGFB1I1 TGFBI TGFBR2 TGS1 THBS3 THOC2 THOC6 THRAP3 THSD7A THUMPD3 THY1 TICAM1 TIPE3 TLE5 TLNRD1 TLR3 TLR4 TM4SF18 TM6SF1 TMC1 TMCO1 TMCO4 TMEM100 TMEM106C TMEM109 TMEM120A TMEM139 TMEM150A TMEM150C TMEM165 TMEM170B TMEM178A TMEM209 TMEM213 TMEM237 TMEM259 TMEM267 TMEM269 TMEM38A TMEM9 TMF1 TMLHE TMTC3 TMX3 TNF TNFSF10 TNFSF14 TNIK TNPO1 TNRC6B TNRC6C TNS3 TOB2 TOM1 TOP1 TOP2A TOP3A TOPAZ1 TOPORS TOR1AIP1 TOR2A TOR4A TOX2 TP53 TPD52 TPD52L2 TPM4 TPR TPRG1L TRABD TRABD2B TRAF3IP3 TRAK2 TRAPPC1 TRAPPC3 TRIM13 TRIM62 TRIP11 TRIP4 TRIQK TRIT1 TRMT10B TRMT10C TRMT13 TRMT1L TRMT5 TRMU TRPS1 TSEN15 TSLIG3A TSPAN16 TSPAN3 TTC16 TTC3 TTF2 TTI1 TTLL6 TTPAL TTYH3 TUBAL3 TULP4 TUT4 TUT7 TWIST2 TWSG1 TXLNA TXNDC5 TYMP TYW5 U2SURP UACA UBA2 UBA6 UBAC1 UBALD2 UBAP1L UBAP2 UBE2C UBE2E3 UBE2H UBE3A UBE4A UBFD1 UBL3 UBN1 UBN2 UBQLN1 UBXN4 UFL1 UHRF2 UNC119B UNC5B UPF2 UPF3A UPF3B UPP2 USH1C USO1 USP1 USP10 USP16 USP3 USP35 USP36 USP37 USP42 USP44 USP47 USP49 USP8 UTP15 UTP18 UTP23 UTP3 UTRN UVSSA VASH2 VASN VAT1 VAV3 VCAN VEGFD VHL VIRMA VMA12 VPS13A VPS26A VPS35 VPS41 VPS72 VSIG4 VSTM2A VSX2 VWA3A VWC2 WAPL WASF2 WBP4 WDPCP WDR25 WDR27 WDR44 WDR5 WIPI1 WNK1 WRAP53 WRAP73 WTAP WWC2 XKR7 XPC XPOT XPR1 XRCC5 XRRA1 YAF2 YLPM1 YME1L1 YTHDC1 YTHDF1 YTHDF2 ZBTB20 ZBTB26 ZBTB3 ZBTB37 ZBTB4 ZBTB47 ZBTB7A ZBTB8B ZC2HC1B ZC3H13 ZC3H14 ZC3H15 ZC3H18 ZC3H4 ZC3H6 ZC3H7B ZC3HC1 ZCCHC10 ZCCHC17 ZCCHC4 ZCCHC7 ZCCHC9 ZCRB1 ZEB1 ZER1 ZFAND5 ZFC3H1 ZFHX3 ZFP36L2 ZFP91 ZFPL1 ZFPM2 ZFR ZFYVE19 ZHX1 ZHX3 ZMAT2 ZMAT5 ZMIZ1 ZMYM4 ZMYND12 ZNF106 ZNF326 ZNF335 ZNF346 ZNF366 ZNF462 ZNF512B ZNF516 ZNF518A ZNF593 ZNF638 ZNF646 ZNF652 ZNF653 ZNF668 ZNF683 ZNF710 ZNF740 ZNF804B ZNHIT2 ZNRF2 ZNRF3 ZRANB2 ZRSR2

Column: 12864_2022_8544_MOESM6_ESM.csv--Gene_ID
Caption: 9 ovaries (36 °C) and testes (28 °C) display sex specific expression (Supplementary Table S**5**)  Additional file 6: Table S5. Genes differentially expressed between the testes at 28 °C and ovaries at 36 °C from the mid developmental switch regime sampled at stage 9. A log-fold change cut-off of − 1 to 1 and P-value cut-off of 0.01 was applied. The “direction” column indicates genes that were upregulated in the 28 °C testes compared with 36 °C ovaries (negative log-fold changes), and those that were upregulated in the 36 °C ovaries compared with 28 °C testes (positive log-fold changes)
Genes (1645): A4GALT AAMDC ABAT ABCA1 ABCA4 ABCB11 ABCC2 ABCC5 ABCF3 ABLIM3 ACAD11 ACAD8 ACADL ACAT1 ACE ACE2 ACER2 ACKR5 ACMSD ACSL4 ACTA2 ACTG2 ACTR3B ADAM19 ADAMTS13 ADAMTS16 ADAMTS17 ADAMTSL4 ADAMTSL5 ADCY1 ADCY3 ADCY4 ADCY5 ADCY7 ADGRG1 ADORA2B ADRA2A ADTRP AFAP1L1 AFAP1L2 AFF1 AGAP2 AGAP3 AGBL3 AGK AGMAT AGPAT3 AGPAT5 AGR2 AGR3 AGT AHNAK AHSG AIF1L AIFM3 AKAP12 AKAP3 AKAP7 AKAP8L AKAP9 ALAS1 ALDH1A3 ALDH2 ALDH9A1 ALKAL2 ALLC ALPK1 AMDHD1 AMER2 AMH AMN AMOTL2 AMZ2 ANGPTL2 ANGPTL3 ANGPTL4 ANKRD11 ANKRD12 ANKRD17 ANKRD2 ANKRD29 ANKRD44 ANKRD7 ANKS1A ANO8 ANOS1 ANP32A ANP32E ANXA3 ANXA7 AP1S2 AP3B2 APBB1 APBB1IP APC2 APCDD1 APELA APLNR APLP1 APLP2 APOC2 APOC3 APOE APOF AQP3 ARAP3 ARB2A AREG ARGLU1 ARHGAP11A ARHGAP18 ARHGAP19 ARHGAP20 ARHGAP27 ARHGAP28 ARHGAP29 ARHGAP40 ARHGAP42 ARHGEF10 ARHGEF9 ARID3A ARID4A ARID5B ARK2C ARMC9 ARNT2 ARSJ ARV1 ARX ASGR1 ASIC3 ASPH ASPN ATAD2B ATF1 ATF4 ATF7IP ATOH8 ATP13A4 ATP1A3 ATP6V0A1 ATP6V0A2 ATP9A ATRAID ATRX B3GALT1 B4GALNT1 B4GALNT3 B4GALNT4 BANF2 BAZ2B BBOF1 BBS1 BBS2 BBX BCAR3 BCAS1 BCL11A BCL6 BCL7C BCO1 BCO2 BDNF BDP1 BFSP2 BGLAP BICDL1 BIRC7 BMF BMP1 BMP10 BNC1 BOD1L1 BORCS6 BPTF BRAF BRD4 BRD7 BRINP3 C1QTNF12 C1QTNF2 C1QTNF7 C1QTNF8 C2CD2 C2CD4C C2CD4D C7 C8A C8B C8G C9 CA10 CA11 CA4 CA6 CABLES2 CABP1 CACNA1C CACNA1D CACNA1I CACNA2D3 CADM1 CADM2 CADM4 CADPS2 CALCOCO2 CALD1 CALML4 CAMK1 CAMK2B CAMK2G CAMTA1 CARD19 CARNS1 CARS1 CATSPERT CAV2 CBLN1 CBLN2 CBX4 CBX6 CC2D2A CCDC127 CCDC191 CCDC28A CCDC34 CCDC39 CCDC66 CCDC71 CCDC83 CCDC86 CCDC88C CCDC9 CCER2 CCN1 CCNY CD2BP2 CD34 CD38 CD44 CD93 CDA CDC34 CDC37 CDC42EP5 CDC42SE2 CDH11 CDH24 CDH6 CDK14 CDK17 CDK5R2 CDKL2 CDKL3 CDO1 CEBPE CEBPZ CELF2 CELF4 CELF5 CENPN CEP126 CEP131 CEP250 CEP63 CEP72 CEP95 CERS4 CFAP157 CFAP206 CFAP73 CFAP91 CFTR CHADL CHD7 CHODL CHRFAM7A CHRM2 CHRM4 CHRM5 CHRNA1 CHRNA2 CHRNA4 CIBAR1 CIMIP4 CIRBP CIRSR CKAP2 CKAP4 CLDN2 CLEC14A CLIP1 CLIP4 CLK4 CLRN1 CLTRN CLXN CMBL CNGA2 CNGB1 CNKSR3 CNMD CNTF CNTFR CNTN1 CNTN2 CNTN4 COL13A1 COL3A1 COL4A1 COL4A3 COL4A4 COL6A6 COL7A1 COL9A1 COL9A2 COL9A3 COLEC11 COLEC12 COPS9 CP CPB2 CPE CPLX1 CPLX2 CPN1 CPNE5 CPNE9 CPVL CPXM1 CRB2 CRCP CREBZF CRH CRYM CSKMT CSNK1E CSRP1 CSRP2 CTHRC1 CTSD CTSE CTSH CTSW CUBN CUX1 CXCR4 DAB2IP DACT2 DBI DCAF17 DCBLD1 DCLK1 DCLK3 DDIT4 DDX43 DDX51 DENND2A DEPDC7 DEPTOR DGCR2 DGKE DGKH DHCR24 DHH DHRS13 DHRS3 DHX37 DHX38 DIAPH2 DIP2C DIRAS2 DISP3 DIXDC1 DLC1 DLK1 DLK2 DLL3 DLX3 DMC1 DMRT1 DMRTC2 DNAAF5 DNAH6 DNAH7 DNAI7 DNAJC1 DNAJC22 DNAJC25 DNAJC6 DNER DNTT DOC2A DOCK11 DOK4 DOK6 DOT1L DPP4 DPY19L4 DPYS DPYSL2 DRAXIN DRC11 DRC2 DRP2 DSEL DST DTWD2 DUSP16 DUSP23 DUSP9 DYNC1I1 DYNC2I1 DYNLRB1 DYNLRB2 DYNLT5 DYRK3 DZANK1 DZIP1 DZIP1L EBF1 ECHDC1 ECT2L EDA EDN1 EEA1 EEF2K EEIG1 EFCAB11 EFNA1 EFNA2 EGFL7 EIF2A EIF2S2 EIF3J ELAPOR2 ELOVL2 ELOVL6 ELP2 EMB EML5 ENC1 ENO2 ENOX1 ENPEP ENPP1 ENPP3 ENPP6 ENTPD3 EPAS1 EPB41L5 EPCAM EPHB1 EPOP EPS8L2 ERAP1 ERBB3 ERC2 ERCC6 ERMN ESR1 ETNK2 ETNPPL ETS1 ETV2 EVA1C EXO5 EXOC6 F12 F3 F8 FAAH2 FABP7 FADS6 FAM114A1 FAM135A FAM13C FAM161A FAM163B FAM178B FAM181B FAM217A FAM237A FAM32A FAM3D FAM78B FANCC FAP FAS FASTKD1 FAT1 FAXDC2 FBLN5 FBLN7 FBRS FBXO40 FBXO43 FBXO8 FCHO1 FCN3 FER FES FETUB FEZ2 FGB FGD5 FGF12 FGF18 FGF22 FGFBP3 FGFR2 FGFR3 FGFR4 FGG FGGY FHOD3 FIGNL2 FILIP1 FJX1 FKBP10 FKBP1B FKBP2 FKBP4 FKBP5 FKBP6 FLI1 FLRT1 FLRT2 FLT1 FMC1 FMOD FN1 FNIP1 FOXA3 FOXD2 FOXD3 FOXF1 FOXF2 FOXL2 FOXP2 FREM1 FRMD1 FRMD3 FRMD5 FRMPD1 FRZB FSD1L FSD2 FUS FYB1 FZD3 FZD5 FZD8 GADD45A GADD45B GADD45G GADL1 GALC GALNT13 GALNT18 GALNT3 GALNT9 GAREM2 GAS2L3 GASK1A GASK1B GATA2 GATA3 GBE1 GC GCA GCC2 GCKR GCNT7 GDF15 GDF6 GEMIN2 GFOD1 GFRA2 GFRA3 GGT1 GIGYF2 GINM1 GIPR GJA5 GJD4 GLDN GLIS1 GLRB GLRX GLT1D1 GLTP GLTPD2 GNAL GNAT2 GNB3 GNG4 GNL2 GOLIM4 GPC1 GPC2 GPC3 GPC4 GPI GPLD1 GPM6B GPR155 GPR157 GPR158 GPR162 GPR17 GPR173 GPR21 GPR85 GPX3 GRAMD1A GRAMD1B GRAMD4 GREB1 GREM2 GRHL2 GRHPR GRIA1 GRID1 GRIK2 GRIN1 GRIN2B GRK6 GRM1 GRP GTF3C1 GTSE1 GYS2 GZF1 HABP2 HAMP HAS2 HAUS6 HCFC2 HCN3 HCN4 HDHD2 HEATR9 HEXB HEY2 HHIPL2 HIPK2 HIVEP3 HLF HMCN1 HMGA2 HMGCS2 HOXA2 HOXA3 HOXA4 HOXB4 HOXB5 HOXB6 HOXC10 HOXC4 HOXC6 HOXC8 HPCAL1 HPX HRG HS2ST1 HS3ST6 HSD17B2 HSD17B3 HSPA2 HSPB1 HSPB2 HSPG2 HTR6 HVCN1 HYAL2 HYCC2 ID4 IFRD1 IGF2 IGF2BP1 IGFBP7 IGLON5 IGSF10 IGSF11 IKBKE IL12RB1 IL13RA1 IL15RA IL17RB IL17RE IL1RAPL1 IL1RAPL2 ILDR1 IMPG2 INF2 ING2 ING3 INHBA INO80 INSYN2A IP6K2 IPO8 IQUB IRAK4 IRF6 IRF7 IRX3 ISM1 ITIH2 ITM2B ITPKA ITPR3 JAKMIP2 JAM2 JARID2 JCHAIN JMJD1C JPH1 JPH2 JSRP1 KANK2 KANK3 KANK4 KAT14 KATNAL2 KBTBD8 KCNA4 KCNB2 KCND1 KCNF1 KCNIP3 KCNJ2 KCNJ6 KCNJ8 KCNMA1 KCNMB1 KCNN2 KCNS1 KCNS3 KCTD15 KCTD4 KDM6B KIAA1328 KIAA1549 KIAA2012 KIF16B KIF1B KIF25 KIF26A KIF3A KIFC2 KIFC3 KIRREL3 KITLG KL KLC3 KLF2 KLF3 KLF5 KLHDC8A KLHL25 KLHL31 KLHL32 KLHL40 KMT2E KNOP1 KREMEN2 KRT222 KRT8 KYAT3 L3MBTL3 LAMB3 LARP1 LARP6 LDAH LDLR LEF1 LGALS12 LGALS3 LGR5 LGR6 LHFPL2 LHX1 LINS1 LIPC LIX1L LMAN1 LMBRD1 LMCD1 LMF1 LMNTD2 LMO1 LMO7 LMOD1 LMX1B LOX LOXL1 LPAR3 LRATD2 LRP11 LRP4 LRRC19 LRRC2 LRRC27 LRRC31 LRRC38 LRRC4 LRRC70 LRRC73 LRRK1 LRRTM3 LSAMP LTO1 LUC7L3 LUM LURAP1 LYN LYPD6B MAF MAFF MAFG MAGOH MAML3 MAMLD1 MAN2B1 MAP1A MAP2 MAP3K12 MAP3K9 MAP4K4 MAP7D3 MAPK7 MAPK8IP1 MARCKS MAST1 MAT2B MATN4 MAVS MBNL1 MBP MCC MCFD2 MCU MCUB MDFI MDGA1 MDGA2 MECOM MECP2 MED13 MED30 MEF2A MEF2C MEGF10 MEGF11 MEGF9 MEIOB MEIOC MEIOSIN MET METRNL METTL21A MEX3A MFAP2 MFRP MFSD2A MGA MICAL1 MICAL2 MICU3 MIMS2 MIOX MLIP MLKL MLLT3 MLLT6 MMD2 MMP15 MMP16 MMP24 MMRN2 MN1 MON2 MOXD1 MRAP2 MROH7 MRPL53 MRPS5 MRPS6 MSH4 MSI2 MSN MTCL2 MTCL3 MTFMT MTIF3 MTUS1 MUC5B MUSTN1 MXRA8 MYADM MYB MYBPC3 MYH11 MYH15 MYL9 MYLK3 MYO18B MYO6 NAA30 NALCN NALF2 NANOS1 NAT16 NAV2 NBEAL1 NBN NCEH1 NCKAP1L NCKAP5 NCOA7 NEBL NECAB3 NEFL NEFM NEK7 NEXN NFASC NGLY1 NHERF4 NHSL1 NKAIN3 NKD1 NKX3-1 NLGN3 NME4 NMS NMT1 NMU NOL10 NOM1 NOP10 NOS3 NOTCH3 NOVA2 NPC1L1 NPDC1 NPFFR2 NPHS1 NPHS2 NPR3 NR2F1 NR2F2 NRCAM NRG1 NRK NRP1 NRP2 NT5C3A NT5DC2 NT5DC4 NUDCD3 NUDT3 NUDT4 NUDT9 NUFIP1 NWD2 NXNL2 NYAP1 OAZ1 OCA2 OCIAD2 OLFML2A OLFML3 OPLAH OPTC ORMDL1 OSBPL3 OSGIN1 OSR1 OSR2 OTOGL OTOR P2RX3 P2RY6 P4HA2 P4HB PACRG PAK1 PAK5 PAK6 PAM16 PAMR1 PANK1 PAPSS1 PAQR8 PARD3 PARD3B PARD6B PARP12 PARP6 PARP8 PARPBP PATE1 PAWR PAX3 PAX8 PBX1 PCDH1 PCDH10 PCDH15 PCDH17 PCDH18 PCDH19 PCF11 PCGF3 PCK1 PCNX2 PCOLCE2 PCP4 PCSK5 PCYT1B PDCD10 PDCD2 PDE1B PDE3A PDE6B PDE8A PDE8B PDGFA PDGFRL PDIA5 PDIA6 PDLIM1 PDLIM2 PDLIM3 PDLIM5 PDS5B PDXK PDZD2 PDZD4 PDZK1 PDZRN3 PEA15 PEBP4 PEF1 PELI3 PEMT PER2 PER3 PERP PFKFB1 PGR PHF14 PHF20L1 PHIP PHKB PHOSPHO2 PHYHIPL PICK1 PIEZO1 PIGA PIGL PIGO PIGS PIK3R3 PIK3R6 PIM1 PIMREG PIP4K2A PKD1L2 PKD2L2 PKDCC PLA2R1 PLBD1 PLCB1 PLCE1 PLCL2 PLEKHA7 PLEKHD1 PLEKHG5 PLEKHJ1 PLEKHM1 PLK4 PLPP1 PLPP7 PLPPR1 PLS1 PLTP PLXND1 PMCH PMEPA1 PMM1 PNISR PNN PNPLA2 PODXL PODXL2 POLR1G POLR2K POLR3GL POPDC3 PPARGC1B PPEF1 PPFIBP1 PPHLN1 PPM1F PPM1H PPM1J PPP1R14C PPP1R3B PPP1R42 PPP1R9B PPP2R3A PPP6R3 PPT1 PRCP PRDM5 PREPL PREX2 PRKAA2 PRKD2 PROC PRODH2 PROSER2 PRPF38B PRPH PRR35 PRRG3 PRRG4 PRSS12 PRSS35 PRXL2C PSAT1 PSMA6 PSME4 PSTPIP2 PTCH1 PTCH2 PTGES3L PTH1R PTK7 PTN PTPN11 PTPRB PTPRG PTPRU PTPRZ1 PTX3 PURG PYGM R3HDM2 RAB11FIP4 RAB21 RAB27A RAB2B RAB36 RAB3IL1 RAD51AP2 RAI14 RAI2 RALGPS1 RALY RAMP1 RAMP2 RAP1GAP2 RAP1GDS1 RAP2C RAPGEF3 RARRES2 RARS2 RASAL1 RASD1 RASGRP3 RASIP1 RASSF1 RASSF10 RASSF8 RAX2 RB1CC1 RBBP6 RBFA RBFOX1 RBM25 RBM47 RBM6 RBMX2 RBP2 RBP4 RBP5 RCN2 RCOR1 RCOR2 RCSD1 RDH8 REEP3 RELL2 RELN REXO1 RGS17 RGS7BP RHBDD3 RHBDF1 RHCG RHOBTB1 RHOJ RHPN2 RIBC2 RIC1 RILP RINT1 RMDN2 RNF144B RNF149 RNF152 RNF186 RNF212 RNF212B RNF223 RNF39 RNFT2 ROBO3 ROR1 ROR2 RORA RPGR RPH3A RPRM RPS16 RPS6KA3 RRAS2 RSBN1 RSF1 RTBDN RTN3 RUNX1T1 RWDD2A RYBP S100A1 S100A10 S1PR4 S1PR5 SACK1E SACK1H SAG SALL4 SAMD14 SAMD7 SAMHD1 SAPCD1 SCARA3 SCARF1 SCD SCG5 SCRN2 SDC3 SEC14L2 SECISBP2 SELENOS SEMA3B SEMA5B SEMA7A SERINC5 SERPINA10 SERPIND1 SERPINE2 SERPINF2 SERPINH1 SERPINI1 SERTM1 SETD1B SETD7 SETD9 SETDB2 SFRP2 SFT2D1 SFXN1 SGCG SGSM1 SH2D3C SH3BP4 SH3PXD2A SH3RF3 SH3TC2 SH3YL1 SHBG SHCBP1 SHD SHE SHISA2 SHISA8 SHISAL2A SHOC2 SHOX2 SKI SKOR1 SLC10A7 SLC13A1 SLC15A1 SLC16A12 SLC16A14 SLC16A9 SLC17A8 SLC17A9 SLC1A1 SLC1A5 SLC22A23 SLC24A3 SLC25A18 SLC25A24 SLC25A25 SLC25A31 SLC25A4 SLC26A1 SLC26A8 SLC26A9 SLC27A6 SLC30A8 SLC34A1 SLC35D2 SLC35G2 SLC35H1 SLC38A1 SLC38A3 SLC39A5 SLC44A3 SLC4A4 SLC4A5 SLC51A SLC51B SLC5A11 SLC5A12 SLC66A1 SLC66A2 SLC6A12 SLC6A19 SLC6A2 SLC6A7 SLC7A13 SLC7A14 SLC7A7 SLC8A3 SLCO1B3 SLCO5A1 SLIT2 SLITRK2 SLITRK4 SLITRK6 SLX9 SMARCA2 SMARCA4 SMARCC1 SMC5 SMIM14 SMIM15 SMOC2 SMOX SMS SMTN SMYD1 SNAI3 SNRK SNTA1 SNTB1 SNX18 SNX7 SOD3 SON SORBS3 SOST SOWAHC SOX10 SOX12 SOX18 SOX4 SOX8 SOX9 SP9 SPATA7 SPATS2L SPC25 SPDEF SPG21 SPINK2 SPINT1 SPIRE2 SPOCK1 SPRED1 SPRY2 SPSB1 SPTBN5 SPTY2D1 SRD5A2 SREBF1 SREK1 SREK1IP1 SRGAP3 SRP19 SRP54 SRPX SRRM3 SRSF11 SRSF6 SSB SSPN SSTR1 ST18 ST6GALNAC3 ST8SIA4 ST8SIA5 ST8SIA6 STAC STAR STAT2 STC1 STEAP2 STK11IP STK17A STK17B STK33 STK38 STK38L STMN3 STPG1 STPG4 STRIP2 STX1B SUDS3 SURF6 SUSD2 SUSD3 SUSD6 SV2A SVEP1 SYCP1 SYF2 SYPL2 SYT3 SYT7 TACR2 TADA2B TAF3 TAGLN2 TAGLN3 TAL1 TANGO2 TAT TBC1D2 TBC1D30 TBC1D32 TBCE TBCK TBP TBX4 TCAIM TCAP TCEA2 TCF21 TCF24 TCF7L1 TDRKH TECR TECTB TEK TEKT1 TENM3 TENT5A TESC TEX30 TFPI TFR2 TGFB1 TGFBR3L TGIF1 TGM2 TGS1 THBS3 THOC2 THY1 TIAM2 TIPE1 TJP2 TKT TLE2 TLE4 TM2D1 TM2D2 TM4SF5 TM6SF1 TM9SF2 TMC3 TMC6 TMCO1 TMCO4 TMEM100 TMEM108 TMEM116 TMEM125 TMEM130 TMEM132C TMEM14A TMEM158 TMEM160 TMEM175 TMEM18 TMEM196 TMEM269 TMEM35A TMEM63C TMEM74 TMOD4 TMPRSS6 TNK2 TNNI3 TNRC6B TNRC6C TNS3 TOB2 TOGARAM2 TOMM70 TP53I11 TPST2 TRABD2A TRAPPC3L TRDN TRERF1 TRIM55 TRIM71 TRIM9 TRIT1 TRMT1L TRPA1 TRPM3 TRPS1 TRPV1 TRPV3 TRPV4 TSACC TSC22D1 TSEN15 TSHZ2 TSHZ3 TSPAN15 TSPAN33 TSPAN4 TSPOAP1 TSSC4 TST TTBK1 TTC13 TTC28 TTC39A TTLL5 TTN TTR TTYH1 TUBB3 TULP1 TUT4 TWIST1 TWSG1 TXNIP TYMS U2SURP UACA UBE2U UBN2 UCKL1 UGGT2 UGT8 UMODL1 UNC13C UPF2 UPK1A UPK3A USP16 USP32 USP46 USP49 USP6NL USP8 VASH1 VASN VEGFA VEPH1 VEZF1 VGLL2 VIM VSIG1 VSIG10L2 VTI1B VWA1 WDR97 WDSUB1 WFDC1 WFIKKN2 WIF1 WIZ WNT16 WNT4 WNT6 WSB1 WWC2 XIRP2 XKR6 XKR7 XKR9 XKRX XPC XPR1 YAF2 YBX2 YJEFN3 ZAR1 ZBTB22 ZBTB37 ZBTB4 ZBTB46 ZBTB47 ZBTB7A ZBTB7C ZC3H12D ZCCHC4 ZEB1 ZEB2 ZFAT ZFYVE21 ZFYVE26 ZHX1 ZNF366 ZNF367 ZNF385C ZNF469 ZNF503 ZNF512B ZNF541 ZNF638 ZNF646 ZNF683 ZNF703 ZNF740 ZNF768 ZNF827 ZP2

Column: 12864_2022_8544_MOESM16_ESM.csv--Gene_ID
Caption: were uniquely upregulated in ovotestes when compared with both ovaries and testes (Supplemental Table S**15**)  Additional file 16: Table S15. Genes uniquely upregulated in stage 9 ovotestes compared with both ovaries and testes (also at stage 9). Ovotestes produced at stage 9 up-switched at stage 6 and the ovotestes from the 36 °C controls were grouped. Stage 9 ovaries (controls and pre-switch stage 9 36 °C from the mid-development switch regime) were grouped. Genes that were differentially between both comparisons (ovotestes vs ovaries, and ovotestes vs testes) were determined to be uniquely upregulated in ovotestes. A log-fold change cut-off of − 1 to 1 and P-value cut-off of 0.01 was applied
Genes (24): ADAMTS15 ARRDC3 BCL3 BRMS1 CACNA1B CERS3 CHRNE CIART CLCF1 COL9A1 DPP3 DUSP1 FOXO3 HIF3A KLF6 LGALS4 MARCHF4 PAX5 PCP4 PER1 POU3F3 SLC12A3 TCN2 TMEM269
